Source: Rummagene, which extracts columns of genes from supplementary tables. Genes are given as human symbols even where the study used another organism, and not in the table's order.

Genes (2079): TULP4, SUV39H2, SMNDC1, COL7A1, ZNF138, TNFRSF21, NDRG3, USP35, SLTM, RABEPK, ARL4A, KRAS, RTN4, GOLM1, TIGD7, SHISA8, RCOR3, TJP2, PRLHR, PRDM2, LRATD2, NSD3, STXBP2, S100A6, PKP3, TCHHL1, SLC7A2, PTGFRN, ZNF808, MYO7A, ITPKC, ZDHHC6, HDAC7, SYNE2, SERF1B, PCGF3, ATP5MC2, ZNF92, KDELR2, MAFB, ISOC2, H1-4, ODF2L, SLC25A6, GNG8, PPIH, CKAP2L, SNRPF, IGFBP4, PPRC1, DBF4B, PDIA4, ZNF671, PLCG1, SNX14, ZFP42, B9D2, TCEAL8, MYH9, ITM2C, MMP9, DUSP4, FBXO27, ALDH7A1, KLC3, ABCG4, LRCH4, ZMYM2, EDAR, ZMYM6, HOMER3, JAG2, HYAL3, YAP1, SYTL2, LDOC1, NEK9, THAP8, ZNF74, KRT6C, GSDMB, PRMT3, ZNF600, FEM1B, ARID3A, TRIM14, SLC1A5, KRTAP3-3, EFNA4, SOX2, SH3PXD2B, GBP2, INPPL1, FCGRT, POLK, ZNF81, SCN4B, SLC2A5, HSD17B14, PTGR2, REL, ANKRD13D, CTSD, ECT2, C1S, HBG1, FBXL4, SLC6A3, ANKRD46, TSPAN9, ARK2C, ITGA6, CXCL3, KIF20A, TRA2B, PLAAT4, WTIP, H2BC26, CLTB, SOS2, SLC2A3, PPAN-P2RY11, WWP1, RNF38, PXMP2, CLCN7, RC3H2, SLC25A23, PCDHGA8, ACOX3, COL8A2, SAA4, TEF, SNRNP200, UMOD, CST6, EML4, VEGFA, ZNF841, TRAP1, ID2, PSG3, SPAG9, SMAD2, SNX19, CHST5, FNBP1L, IQSEC2, ATP6V0A4, CYP2U1, TNIK, ITGB7, RASGEF1B, MBOAT2, ATP5MGL, OLFML2A, ZNF766, H2BC11, KCNK9, RASGRP4, SGK3, PLOD1, SACK1H, RBP1, NTNG1, DAPK2, DSC1, LDLRAP1, FERMT3, ANKRD12, RELA, CCNB2, ZNF624, ADGRL2, DTNA, PTPN21, MTMR9, NUP58, EHHADH, METTL6, ZSCAN29, ZNF583, HNRNPDL, NCOA3, RPGR, PTBP2, THUMPD3, HSPA8, PHF8, KRT37, GPC6, OSCAR, PLK4, FBXW7, PPA2, ZNF558, FAR2, CROT, MAP3K9, TCEAL9, FZD2, PLEKHH3, YTHDC2, IRAK4, NBEAL1, ABCA3, PRDX3, CDK9, PLCD4, TMC7, KREMEN2, UTRN, PYCR3, ZMYM3, GNA13, ITGBL1, TBCB, FLNC, VWA5A, UBE2D3, EIF5AL1, ZNF443, FUS, NPC1L1, RUNDC3A, PREPL, ZNF564, DNAJC2, ANP32D, CSGALNACT2, PLCXD2, HES5, HMX2, PPL, ALPG, KRT5, THNSL2, SNX32, CDHR2, ANXA6, WRN, ZNF568, CYP2B6, PCGF1, IFIH1, TRIM66, LAMC2, SLC43A2, S1PR3, LUC7L3, IGFL3, KRTAP4-7, FOXD2, ZNF417, RAB33A, EVL, ZBTB8A, SAMD9L, KIF4A, CCL24, FOXE3, STRADA, ZNF516, TMED3, H4C11, MXRA5, TPD52L1, STK38L, CHST6, KRTAP4-8, TTYH3, PACSIN2, SLC25A40, CASP2, EPS8L2, SERPINB4, RARRES1, KLK4, USP7, ZNF559, HYAL4, DSC3, PRPS1L1, HLA-C, ZNF479, NEDD9, TCIRG1, MYL5, TUBG2, ZCCHC10, LYPLA2, NEK11, GSTM4, PLEKHA8, CBLN3, HSDL2, ARHGAP45, PSMD11, TMPRSS4, ARHGEF2, DHX57, HMOX2, TRAF6, ZNF730, ARL13B, ADGRG2, PLEKHB2, LRIG3, CHST8, ZKSCAN4, OGDHL, TGFBI, MT1B, FBLL1, FARP2, ZBTB32, PPP2R5E, TMEM63B, TNS4, NKX1-2, FTHL17, VSIG10L, TMEM185B, ANXA3, ZNF616, KCTD13, RAP2B, TNFRSF10A, TNFRSF10B, TM7SF2, SPSB4, TATDN3, HLA-F, ZNF700, PSMD10, SIGIRR, TAPBPL, ZNF420, CNOT6L, CLCN5, SLC22A8, ZNF814, JAG1, CSNK1D, ITGAV, ATAD3B, OCLN, NIPAL4, ZMIZ1, ATL2, GLI3, DLAT, RFX3, ITSN1, SPRR2G, NFKBIA, ADGRG3, ARMCX6, FAAH2, ILF3, S100A12, DENND5A, SCAMP3, DIS3L2, HRH2, SLAMF9, SOS1, MIB1, EMP2, ZDHHC20, SEPTIN7, S1PR4, LGALS9C, KDELR3, NMI, ZNF549, SATB2, PEAR1, ZNF528, USP6NL, CALB2, CTDSPL, NPIPB7, CYB5R2, SIRT5, PLA2G4D, POLE3, RAP2C, CLEC4G, NFKB2, ANXA2, TNFSF13, TIMM23B, TTLL5, MAN2B1, ATP7B, TLN1, LRIG2, TRIM17, OXSM, ARPC1B, AGO3, PNKD, OBSCN, ZNF480, ZNF432, USP43, ZNF490, FOXL2, HSDL1, PFKFB3, SLC44A4, GPR68, ZNF334, ZNF91, INPP5D, TOR1B, PLXNA2, GNAI3, NT5M, ZNF728, TSPAN31, ZYG11B, PRPF19, TCEAL5, ANK3, SYT2, TOM1L2, MSL3, PRDX4, TRIM27, MAP2K6, TXNDC5, PRMT6, NECAP2, GALNT7, TNFAIP3, SLC35A5, ZBTB44, BTN3A2, TCTN3, TAOK2, IL10RB, CXCL2, VAT1, NAA16, GLB1L3, ALDH3B2, ELK4, KRT33A, NECTIN4, DNAAF10, FBXL17, SRPK3, TSPAN17, ARL3, GJD3, GGT6, GRHL3, STX2, LCE2C, TMEM54, RRM2B, ZNF669, STS, MAP1LC3A, RSRC1, DNAJB14, LAPTM4B, KIDINS220, NACA2, PHLDA3, STAG3, ZSCAN1, VILL, ECHS1, CDKL3, SMAD7, PDK3, GOLGA8A, XKRX, MCF2L, CTSZ, SIAH2, ZC3H18, NPM3, TOR2A, ZNF613, CHCHD6, PHF2, UBC, SORT1, LRRC37B, UBE2V1, ZNF185, GPC4, CARD9, ENOX2, MXI1, GABARAPL1, CBLB, SLC16A9, TMEM50B, ZBTB43, PLA2G4C, ANO8, PSCA, ZBED8L, LCE5A, ZNF442, RNF6, RMND5A, IL33R, FOSB, DMTN, UNC119B, NRAS, CGN, PARP9, RFLNB, SPNS3, ZSCAN21, BMPR2, KDM5D, ZNF823, DECR2, RBMXL1, DYTN, LRCH3, ESRP2, CYP2S1, NFKBIB, CETN3, SLC25A22, SPNS2, DHX35, NCOR2, PLOD3, KRT16, EPB41L4B, CEBPG, ACP6, NFIC, TLE1, HSPA1B, DDAH2, STRADB, BDKRB2, ZBED4, B4GALT4, RAB40B, LCE3E, COL4A5, FOXO4, HERC3, MTMR3, SERPINB2, PIM3, RPL10L, PRPS2, ZNF143, PPIL3, INA, SH2D3A, PLP2, STARD13, TRIM3, KRT78, ANP32B, PLAGL2, SLC12A6, TNIP3, RASAL2, ZNF441, CREB5, XPO7, PALM, PCDHGA2, ADGRD2, GEN1, DHX36, KIF20B, STAT2, ZNF410, TRAF4, KIF2C, SLC25A42, NMUR1, HSPB6, KRT34, DNAI3, ZNF391, MED13L, TINAGL1, RABGEF1, VSX1, AP4M1, RPRD2, RTEL1, PRKACB, GLUD2, PLEKHM1, IFITM3, LCE2A, GPAM, OSBPL2, CKS2, CBR4, TCF7L1, SERPINB3, FBXO44, OASL, GPX4, HELQ, TCEANC, CEACAM7, SSH1, ZNF740, SECISBP2L, PTPRH, ORAI3, CAPN5, TCOF1, HNRNPA1L2, LRRC8B, KLK13, PLAU, GPC2, ZNF614, ATP1A4, ZNF227, MAFK, GMCL1, DEPDC1B, WEE1, ZNF225, ZNF525, ECHDC3, CLK4, RNF181, RNASE1, MFNG, UBE3C, ARL8B, HOXA4, FBXO46, IVD, CHD4, EXOSC8, STRN3, SPTAN1, KCNS3, APCDD1L, GJB2, PPP1R14B, KRTAP5-4, EGFL7, KEAP1, HEBP2, ZDHHC8, MYO6, S100A9, KBTBD8, CDH3, MICALL1, PSG2, MYL2, NR1D2, YWHAZ, BMPR1A, NDST2, NT5DC3, ICAM5, MBOAT7, TRIM46, TAF6L, RSPH1, ZBTB7C, CLOCK, WFDC2, PCOLCE2, ZNF57, MEF2D, MRGPRE, UNC5B, TSC22D4, PCDHGB4, CHML, ZNF93, RAC3, SPRY3, WDR5, UBE2B, KIR3DL2, KLK5, ZBTB4, THAP9, ZBTB7B, LCE2B, RASD2, SPTBN5, CALM3, PRB2, ZSWIM6, HMGN3, ETS1, PRRG4, ST6GALNAC6, KCNAB2, CPNE8, EHD4, RAB40AL, PACSIN3, DIAPH2, STOML1, MAP3K11, EFNB2, SCN2B, CEP250, ZNF418, TCF7, TMTC2, TOM1L1, SLC36A4, RNASE7, NEK4, PLEKHA7, UPF1, RAB36, CALHM6, CDK2, SERINC3, ZNF701, SEC24B, PA2G4, ATXN7L2, ECHDC2, SKIC2, PCDHGC3, ADCK5, SCRN3, KRT8, ELF3, ITGA2, GRK4, TRIM23, FRAT2, SPRR3, RDH5, H2AZ1, YIPF2, HIC2, PDIA5, OBSL1, FKBP14, KRT23, AQP6, SERPINA3, HOXC6, STX3, CEACAM6, RFXANK, RTL6, PACS2, SEMA6C, RIT2, PDLIM4, NAP1L5, ARHGEF17, E2F5, LCE3D, ZNF235, EIF3CL, SNX15, KRTAP10-9, CYP3A7, DHX38, ZNF136, FGFR4, LTBR, HS3ST3B1, KRTAP2-4, NAAA, VAV3, NAPB, HSD17B8, RGS20, P2RY6, ALS2CL, TSPYL4, ZBTB39, DPYSL3, CECR2, PPIL2, ZNF23, TMBIM1, TMPRSS11F, VNN2, PTPN2, ZNF26, SOCS3, H2AC7, DRD2, WIPI1, GADD45B, KIF3C, GALNS, RBP7, SPRR2A, AP4S1, SEC23IP, SCLY, CFHR3, ZNF585B, HLA-DRB1, ZNF45, HOOK2, CSGALNACT1, AGO4, SF3B3, MAFF, REEP5, RDH16, CNPY4, HIPK1, PSG8, PDLIM5, SRI, TIGD1, RABGGTB, SPRY4, IRX2, TRAK2, MR1, ZNF282, SIRT7, PKN2, VAMP5, IL24, SPRR2B, PIM2, ZNF460, USP6, B3GNT8, ACTL9, AFF4, URGCP, PTPN9, ZNF746, ARHGEF9, KRTAP4-1, HNRNPUL1, GSTM3, MAP7D3, JADE1, H3C4, WWC2, OSBPL8, PHKB, DLC1, ANKRD52, HCFC2, DTNBP1, SNAPC4, DIPK1B, GALNT6, ACACB, LCE1E, RBM23, HIPK3, PCYOX1L, H2AC25, PDCD1LG2, GAK, RNF24, FZD5, ZNF502, PPP1R14C, ALG10B, ZNF675, ZNF836, ADGRF4, HSD17B10, RIMBP2, GAB2, IL6ST, AURKB, FAM193B, LRP4, OSMR, ESYT3, ACAP3, GRPEL2, ZNF429, MAL, PDK2, MAFG, GRIPAP1, ATG4D, ARID1B, NME4, RBM12B, MNX1, ATAD3C, TNNI3, TMED7-TICAM2, GOLPH3L, PSG9, STIP1, BEX4, LTBP3, ZNF682, REEP3, PNMA8A, TRIM68, MAN2B2, NFKBIE, GOLGA6L9, YY1, PECR, LTB4R2, ETV3, MIB2, ZNF763, MX1, RABGAP1, SLC30A3, CLDN15, ZNF79, ESAM, HNRNPCL1, ZNF468, TSPYL1, PTPRJ, PARP14, TRIM28, ATP5MC3, ACAT1, ZNF607, SMPDL3B, IRF7, ROCK2, KPNA5, DHRS4, HMGN2, MAPK7, SLC39A6, TP53BP2, SUCLG1, RAMP3, WFDC3, MOS, ZNF497, ABHD3, QKI, EPN3, NOS3, PLCH2, LDHC, RAB3D, TM2D3, VAMP8, PCSK7, GSK3B, PLA2G4E, ZNRF3, CCNE1, ITGB5, H2BC18, VANGL2, SESN3, OAS3, ZNF90, UGT1A8, GCA, CYP4F2, TSPAN33, COL4A6, RHOF, SP4, NPIPB15, TNFAIP2, PRICKLE1, ZFY, H1-5, AFAP1L2, SKIL, PTPRK, NIPAL1, SULT1A4, FSTL3, RBMS3, SHC4, TFCP2L1, WDFY3, PAXIP1, FBXL16, RAB3B, DCLRE1B, KCTD21, YIPF6, DDX60L, ZNF813, DMPK, MALL, DCUN1D4, IER5, MECP2, BTBD6, ZNF844, KLK12, STAM2, FLYWCH2, HAGH, TBX3, NUDT16L1, KRTAP19-5, QTRT2, LZTR1, GSDMD, LCE1B, RBM6, MNS1, UBQLN2, HSD17B2, BCL7B, PLA2G2F, NEK2, XIAP, GJB5, RAD54L, ZNF717, SPRR2D, ZNF791, PSG1, IFIT2, ZNF626, PLEKHA5, PTOV1, MT1E, S100A7A, RNF145, FBXW10, HYAL2, WDR90, GUCY1B1, PLA2G5, LRRFIP2, NR2F6, ULK4, PPP1R3E, ANP32E, SF1, ZBTB7A, PAPOLG, ZMYM4, TMCC3, ZNF99, AKR1B15, CARD14, PLXNA4, MORF4L2, THRB, E2F4, ZNF610, KRT17, BRPF1, SEMA7A, SLC29A3, CSNK2A2, KBTBD7, CEBPD, HMGB2, TCERG1, SLC22A5, EEIG2, ASAP3, HKDC1, LCE3C, ZSCAN16, PIP5KL1, PLEKHG3, SERPINB6, ZNF222, MLLT10, MFSD6L, RAB2B, NFKBIZ, ZNF630, SF3A2, UMODL1, ZNF383, U2AF2, MYADML2, LRFN3, ZNF71, SETDB1, SPEN, NAB2, LAMP3, EXOSC9, REEP6, CHST3, PLEKHF1, THRAP3, NPAS2, SPRED2, ARFGEF2, KANK2, ARMCX3, PDLIM7, GSTA4, TTC8, REXO4, STAT5A, HACD4, CREB3L2, SNRNP40, FMNL2, ZNF732, BCL2, SLC9A4, ARHGEF11, SPRR2F, USP48, SFXN2, POLE4, EXT2, TBL1Y, SGMS2, CCNT2, CLEC4M, RTL8B, S100A14, ASXL2, BIRC3, ARHGAP27, NEK6, PTPN23, FNDC3B, ZNF37A, MEIS2, SNRNP27, ACTG2, CDKN2D, CGNL1, EPHB6, SEPTIN11, ZNF296, TNNC2, ARL5C, AKR7A3, KLK11, OAZ3, TRIM6, TMEM14C, LMAN2, PRB4, ERLIN2, RNF34, DNAH9, ST6GALNAC1, MICALL2, PPP2CB, CAPN8, NFIX, SGPP2, KCNK6, CHPT1, HBZ, TRIM56, SUMO3, CREB1, ZNF721, SULF2, UCP2, ZNF790, RNPEP, TMEFF1, PTTG2, TLR6, ZNF276, CYP27A1, COL27A1, AGTPBP1, PAMR1, ABLIM3, FAM86B2, SP7, ZNF737, UACA, DYNC2H1, HLA-DQB1, ENTPD4, JUND, CAP2, TM2D2, FAM53C, ARF3, GPRC5C, TBC1D22A, MAP3K13, PDE7A, JMJD1C, PPWD1, PCDHA7, CDH5, PCSK5, FOSL2, IRX3, IQGAP3, IFIT3, SERINC5, AP3M2, MAPK14, LCE2D, GPRASP3, FRMD6, ZNF397, ZNF333, CSRP2, GALNT14, ACER3, PABPC4, KRTAP6-3, DUOX2, OS9, ARL4D, MYMK, LHPP, HNRNPD, IL13RA2, LCE3A, DEPDC7, FRMD4B, SLC9A2, CTSS, DENND5B, ZNF548, SNRK, CHD8, AKR1C4, CTSV, SNRPB2, MMP3, TRIP12, TRIB1, ETS2, H2BC12, MACROH2A2, MT1H, LMO7, ZRANB3, ACAT2, SLC41A2, RPS4Y1, APOBEC3F, ZNF461, CEACAM3, SFXN4, KRTAP10-6, KLHL34, GCDH, PHGDH, SLC27A2, GJB6, CBX8, KLF7, LEPROTL1, FOXP1, TUBGCP3, ZNF274, MAPK9, DGKZ, MCM8, ABHD17B, GJB4, CALML3, BMAL2, EDEM2, OR10G9, NKIRAS2, HUS1B, CLTRN, ZNF778, PER3, SMN2, KIF1C, S100P, RDX, KLHL11, ARPC5L, TRAK1, ZNF430, THBS4, ZNF681, H3C12, IFI6, STX1A, CYBRD1, RPS6KB2, KIF22, NLRP3, VPS13D, PPIL4, ING3, PLAAT3, EIF1AY, NCCRP1, RPL26L1, RAB25, DOP1B, TUBA1B, LMAN1L, NAA11, GSTT2B, ZNF324B, ZSCAN22, CORO7, MGST2, YEATS4, BRPF3, MAP1LC3B, XKR9, TMBIM4, ZNF407, RALY, ZNF226, SLC15A3, TM9SF3, MAPKAPK5, KLHL20, ZNF230, KRT83, SLFN12, SLC16A3, SNX9, ARF4, TDRD9, FCHO2, ZFP82, TLN2, LPP, DCUN1D5, FAM86B1, YPEL5, PRKCZ, SERGEF, HERC5, MLF2, GSTT2, SOX6, FILIP1L, CYP27C1, CPEB3, HES4, BHLHE41, ZNF331, PTK2, SLC6A9, SAFB2, ZNF569, ARHGEF5, PPP1R3G, ATP6V0E2, VEZF1, KLK14, GLB1L2, CSNK1E, CASP9, ZNF300, PLSCR4, IFITM2, VPS33B, FAM156B, RAB5B, PTCH2, GBP6, ZNF771, TP53INP2, TST, TRIP10, BRWD3, CEMIP2, SHD, IFIT5, PTPRF, DOCK4, ARMCX5, ZNF714, MAP3K8, PGAM4, MRGPRX4, CREG2, HEXIM2, HADH, PABPC1L, THBS2, SNED1, CDK11A, HOXC13, E2F6, GDF5, EBPL, PLXNB3, SIRPB1, H1-3, ZNF684, WBP11, RNF138, SAR1B, KLC2, GPR108, NRCAM, SAMD12, THRA, PPP1R16B, ZNF304, CASP3, DOCK5, MRGPRX3, ZNF606, CAV3, SLC7A8, IRF2BP2, TNNC1, CPT1C, AGBL3, RUBCN, MTHFD2, AQP8, TRIM36, GMPR2, DDX50, ARSJ, FMNL3, ZFAND2B, RNF149, MAPK6, KDM5C, AQP9, HSD17B11, SCAND3, NANOS3, CDC42EP4, MICAL3, IQSEC3, USP28, KCND3, PTGES3, NDN, TPST2, DUSP5, ATP2B3, PCBD2, SETD1B, SLC41A3, GAS2L3, APOL4, ITGB6, UQCRC1, GMIP, MAP1B, PILRB, SYNGR4, AARS2, TRAF2, CYTH2, KDSR, VCY, TOB2, BTG2, TMEM106C, RBL1, ZYX, ANKRD36, GLCCI1, SLC35A4, MDGA1, STX4, SREBF2, CUL5, KLK8, UBE2S, RALA, TMEM145, LCLAT1, FADS2, NUDT4, CDYL2, LRRC45, FAM117B, TMEM151B, KRT19, ZNF530, TIA1, CCNB1, MPP1, TSPAN1, RAB5C, CWF19L2, ZNF416, ZNF782, DYRK1B, SH3GLB1, CLDN4, PANK4, ABHD14B, KLF3, KLK6, OXT, SERPINB7, CBX3, WSB2, SPRR2E, EFEMP2, TRO, ZNF415, GRK6, PCBP2, RUFY3, SCAMP4, GGA2, KLF16, LAMB2, NGEF, ZNF254, PPM1N, HK1, ZNF777, ACADSB, KLK7, SLC4A2, ARAP3, ANXA9, DHX58, GMEB2, KIF1B, CSRNP2, VGLL3, PLA2G7, PLA2G4F, SMG7, GUK1, TFEB, HOXB4, ME3, ERO1B, CREM, PPP2R2D, SEMA4G, HOXA7, PRAMEF7, ZMIZ2, YPEL3, TAGLN2, GFRA3, RETREG3, GSN, SP9, PHKG2, NEMP2, VPS4B, MYL9, OPTN, RXRG, DDX43, IFI27L2, ZNF747, LIMK2, CHST14, ST7L, TCTN2, DGUOK, MAP9, SLC27A3, KRTAP12-2, FAM111B, SAT2, HIPK2, SETD1A, TRIM38, ZC3H12C, HLA-G, FOXL1, WNT7A, PAQR4, DUSP16, B3GALT6, LRG1, MKNK1, KLHDC8B, COL5A3, ZRANB1, USP15, ARHGEF3, MT1M, ZNF629, GPRC5D, P2RX3, CXCL8, KRTAP4-11, EMILIN2, SLC2A8, SEMA3D, PGP, CTSH, RERE, USP38, RAB3A, FBXO6, RSRC2, GOLGA8F, EIF4A3, VARS2, HLA-E, KRTAP4-12, PYDC1, TSPAN6, ID3, ZNF845, ZNF486, ZNF799, HDAC8, TEK, SYDE2, RELB, SMPDL3A, RFC1, BARD1, SMAD5, HMX3, SOCS5, CSTB, LPAR3, NDFIP2, LANCL3, ZNF567, N4BP1, EML3, TMEM184C, SENP5, FBLN2, HNRNPA3, APOBEC3G, PSG5, ZNF134, VRK2, ZNF83, SRGAP3, DDTL, ERI3, OAZ2, PRICKLE2, USP51, H2AC21, PLXNB2, PRRG2, HPGD, PHF7, MYBL2, ELAC2, WNT7B, TNK2, PMS2, RIPK2, DHFR2, BAZ2B, SFT2D2, TACSTD2, PSMD7, YTHDF3, CELSR3, SLC25A11, TGFB1I1, C5, SLC49A3, KATNB1, TRPV4, NCR1, UBE2W, NIPAL2, CASS4, ARSD, HES2, CNOT6, ZHX2, LYPD5, SIX5, STXBP5L, CDK13, SPDYE2, DENND2B, ENTPD3, RNPEPL1, KRTAP21-1, ZNF33A, TESK1, NMNAT3, MPZL3, TCF15, TXNRD3, AKIRIN2, PRPSAP2, ZNF581, SLC35E4, IL1R2, DRC9, ZNF880, ACOT7, PFKFB4, HCLS1, KRTAP10-3, CCNL2, EIF4E3, ZNF773, STEAP3, PABPC3, TBC1D9B, EIF4A1, VDAC3, ZSCAN5C, GABARAPL2, OSGIN2, PRKAB2, ADAT1, ELF1, HOXC4, ENTPD7, MAST3, RANBP9, MMP10, PIK3CB, SPRED3, CAMK2G, DHRS13, KIF23, B3GNT9, PREX1, LRP1, GRHL2, ZNF768, P3H2, TNS3, PARP3, KLHL33, KLF4, H2BC13, CYP27B1, S100A5, TMEM167B, SYNM, P2RY11, SETDB2, PGRMC1, CIAO3, SMAD3, SLC39A5, KRTAP19-8, CLIP4, DSC2, TRIM5, DPYSL4, PPP2R1B, SEC24D, S100A8, KRTAP13-4, CLIC5, HERC4, SLC4A3, ZNF84, IMPDH2, LRRC8E, TMC6, SPINT1, CPS1, DSG4, ZNF493, BET1L, SERPINB10, CRIP2, SYTL4, SNX25, SLC13A5, WASL, SPRR1B, RNF44, ZNF426, TJAP1, DNAJA4, ZNF563, H2BC21, ZNF695, DHRS2, NTM, BCL2L2, GPX3, GPRASP2, ZNF85, KRT86, SOD3, ZNF776, FOXQ1, CBR3, DCLRE1C, DNAJB9, KLHL25, LCE1D, CPAMD8, GNB2, RAPH1, HERC6, DHRS4L2, CDK5R2, PDIA6, NOD2, COL4A1, ZNF579, KRTAP19-7, TGM6, WDR20, WIPI2, WNK4, ZNF223, PLCB4, PLEKHM3, ZNF77, ZNF7, MIF, CLCN2, MAML2, NDRG4, MYO5C, TIAL1, ZNF337, IFNK, RASL10A, FRS3, TTF2, TEAD3, SH3BGRL, HYCC2, TFDP3, TBPL1, ZNF738, IGSF9B, ZNF587, CST5, RDH10, SART3, MYO9B, GPBP1L1, EPC2, PCSK6, KLF17, NUTM2G, TAX1BP1, BUB1B, KRTAP10-8, RAD54L2, SIKE1, ETNK2, ZNF623, CDCA7L, SLC25A13, HMG20B, MT2A, RUMY4, NAT2, ZBED5, CELF6, NME1-NME2, ADAP2, GPX8, KIF21B, ATP2C2, VAV1, RDH14, RRP1B, NSD2, SUN2, CHRNB3, PAPLN, RINL, TMEM9B, PCCB, NRDC, ICAM2, ZNF627, NUCB2, ID4, KCNT1, UBR3, PRRT4, ZNF273, AZIN1, ARID4B, KLHL29, SLC27A4, SLC46A3, OCRL, RAB2A, RNF112, EIF4G3, ZBTB46, ZNF257, GGTLC1, PBXIP1, ICAM4, ZNF470, IFI27L1, LAMP2, OCEL1, TCEA3, COX7A2, VPS37C, ZNF786, HAPLN3, MT1X, SLIT3, ITGA7, ASAP2, CYP4F3, DHX8, KLF6, PGRMC2, HNRNPH3, SVIL, CRYGS, LAMA3, ZNF765, CHCHD2, RHOBTB3, RHOD, HINT2, CBX5, ZNF354A, ASPHD1, COL23A1, TXNL1, HYOU1, DOCK9, AHNAK2, FUBP3, ZNF224, USP47, CCNE2, GLIPR1, DRC11, TUBA1C, WFDC5, MYO1F, ZNF562, ZNF619, KRT15, MAP6D1, SERF2, STMN3, JDP2, KRTAP5-5, GPAT2, RAB43, RAE1, SH3BGRL3, CALM2, EEF1D, LCE3B, PRSS8, MCTP2, CASP5, DNASE1L2, PIK3R3, RAD51C, IL17RE, TMPRSS7, TSPAN3, TAGLN3, AKR1C3, SLC35B3, SIRPG, FZD8, STON2, CDK16, PNPLA4, NBEAL2, KRT9, FBRSL1, KCNQ3, NLK, GGTLC2, NET1, TOR1AIP2, DCUN1D3, KLF5, H2AC20, PTK7, CNN2, NUDT11, CPEB4, CUL2, SEPTIN8, TRIM7, ARF6, CXCL5, DPP9, FKBP9, PCDHGA7, NHSL1, TSPYL5, ZNF492, SMAP2, RBM4B, SYT8, ZFAND2A, CAVIN1, PIK3R2, VPS26B, LRRC26, CUL4A, ZNF649, MIA2, NBPF3, NSUN6, HES6, ZNF419, FKBP7, SLC30A7, KRTAP5-2, PCGF6, HDAC9, ZNF180, FUCA2, EIF1B, SAMD4B, SORL1, DUSP7, PSIP1, SLC7A6, ARL6, LCE1C, CSMD3, SMARCA4, KIF16B, HNRNPR, SLC44A3, MX2, ADAMTS17, TAOK3, CDC25C, RIPOR3, SPOCD1, ANO6, ZNF551, UBE3A, UBE2Z, MRGPRF, KRTAP6-2, IFI44L, CORO1B, SCARF2, ZNF263, PIAS3, C1GALT1C1, VAPB, STRC, TRAF3, VWCE, POLR3GL, B3GNT7, PHETA2, HSPB8, PRTFDC1, HAS2, FAM161B, TUBB6, H3-4, ZNF677, ZNF805, FANK1
Column: pcbi.1004256.s023.xlsx-r_0_6-GeneEnsemblId2

Paper: PMC4422705 (part 4 of 7)
